Paper: PMC3975403
Gene lists read by software from the paper's tables and supplementary files (Rummagene). Names were converted to human gene symbols, whatever the organism studied; row order is not kept.

Column: ijms-15-04393.pdf-1-Unnamed_3
Genes (10): CAPG, DAP3, GSS, KRT1, MED4, OAT, PHYH, SHOX, TPI1, YJU2
